Paper: PMC5581872
Gene lists read by software from the paper's tables and supplementary files (Rummagene). Names were converted to human gene symbols, whatever the organism studied; row order is not kept.

Column: main.nxml--Gene
Caption: up-regulated in both HBV-replicating HepG2-H1.3 and HepG2.2.15 cells in comparison with parental HepG2 cells (**Table 5**)  Alteration of Gene Expression in HBV-Replicating Cell LinesHepG2-H1.3 vs HepG2cIAP2TNFAIP8IER3IGFBP1Mn-SODCRPCYP3A4IL-6
Genes (7): SOD2, TNFAIP8, CRP, IL6, CYP3A4, IER3, IGFBP1
